Gene lists read by software from the paper's tables and supplementary files (Rummagene). Names were converted to human gene symbols, whatever the organism studied; row order is not kept.

Genes (6): C6, C3, C5, C2, C7, C4A
Column: mmc3.xlsx-Hierarchical_clustering-Unnamed_1; mmc3.xlsx-Hierarchical_clustering-Unnamed_2

Paper: PMC12410216
